Paper: PMC6619502
Source: Rummagene, which extracts columns of genes from supplementary tables. Genes are given as human symbols even where the study used another organism, and not in the table's order.

Column: NIHMS1527006-supplement-Sup_Table_1.xlsx-Breast_Cancer_cDNA_Array-Well_position
Caption: copy number of LINK-A in MMTV-Tg(LINK-A) mouse tumors was comparable to human TNBC tissues (**Supplementary Table 1**)
Genes (27): F12, C2, UBA7, ELSPBP1, F8, USE1, C7, DIO3, MAB21L3, C4A, C5, C12orf57, F9, F3, F7, DIO2, C9, ACKR2, F2, ARHGEF15, F5, F10, CENPX, F11, ATP5PF, C6, C3

Column: nihms-1527006.nxml--MMTV-cre
Caption: proteins in Tg(LINK-A) mouse mammary glands and MMTV-Tg(LINK-A) tumors using Liquid chromatography–mass spectrometry (LC-MS) (**Table 1**)  Summary of protein identification of PIP3 pulldown using Tg(LINK-A) normal mammary gland or MMTV-Tg(LINK-A) tumorPIP3 BeadsACAP1AKT2TECPHLB1ACAP2
Genes (5): PIP, ACAP2, ACAP1, AKT2, TEC

Column: nihms-1527006.nxml--Unnamed_3
Genes (6): PIP, ACAP1, OPRM1, AKT2, TEC, TADA2A
